Paper: PMC8896886
Gene lists read by software from the paper's tables and supplementary files (Rummagene). Names were converted to human gene symbols, whatever the organism studied; row order is not kept.

Column: fgene-13-708003.nxml--Gene_id
Caption: set revealed 13 genes that were significantly associated with patients’ prognosis (p < 0.001) (**Table 2**)  Cox regression analysis for screening of immune-related differentially expressed genes (DEGs) affecting the prognosis of bladder urothelial carcinoma (BLCA)HR (95%CI)CXCL12LRP1PDGFRAAHNAKOAS1EDNRANGFPPYSCG2TGFB3FGFR1NRP2PTGER3
Genes (13): AHNAK, CXCL12, EDNRA, FGFR1, LRP1, NGF, NRP2, OAS1, PDGFRA, PPY, PTGER3, SCG2, TGFB3
